Gene lists read by software from the paper's tables and supplementary files (Rummagene). Names were converted to human gene symbols, whatever the organism studied; row order is not kept.

Genes (26): BATF2 CCDC194 CXCL10 CXCL11 DTX3L DUSP1 HERC5 IFI16 IFI44 IFI44L IFIH1 IFIT2 IFIT3 IFNB1 IFNL1 MX1 MX2 OAS1 OAS2 OAS3 OASL PARP9 PLSCR1 REC8 RIGI TAP1
Column: ppat.1013401.s008.xlsx-S3_Table-Unnamed_9

Genes (6): CD55 ICAM1 ITGB3 MERTK UPP1 VEGFA
Column: ppat.1013401.s009.xlsx-S4_Table-Unnamed_2

Genes (5): GRIK1 GRM3 ITGA8 ITGB6 TFRC
Column: ppat.1013401.s009.xlsx-S4_Table-Unnamed_3

Genes (12): CD55 GRIK1 GRM3 GRM7 HAVCR2 ICAM1 ITGA8 ITGB3 ITGB6 MERTK TFRC VEGFA
Column: ppat.1013401.s009.xlsx-S4_Table-Unnamed_9

Paper: PMC12380290
